Paper: PMC3683588
Gene lists read by software from the paper's tables and supplementary files (Rummagene). Names were converted to human gene symbols, whatever the organism studied; row order is not kept.

Column: v1.xml-Table_1-Unnamed_0
Genes (6): ABL1, BRAF, MET, PML, SRC, TP53
